Paper: PMC11561464
Gene lists read by software from the paper's tables and supplementary files (Rummagene). Names were converted to human gene symbols, whatever the organism studied; row order is not kept.

Column: mmc1.pdf-5-Unnamed_0; mmc2.pdf-14-Unnamed_0
Genes (11): ADAMTS1, ADAMTS10, ADAMTS13, ADAMTS15, ADAMTS2, ADAMTS20, ADAMTS3, ADAMTS4, ADAMTS5, ADAMTS7, ADAMTS9
